Paper: PMC8698790
Gene lists read by software from the paper's tables and supplementary files (Rummagene). Names were converted to human gene symbols, whatever the organism studied; row order is not kept.

Column: biomolecules-11-01821.nxml--Known_Human_Homologs
Caption: nucleus and cytoplasm, and at organelles such as the endoplasmic reticulum (ER) (Figure 2, **Table 1**)  Known ubiquitin ligases participating in yeast protein quality control-MARCHF6ZNF598SYVN1UBE3B and UBE3CLTN1CNOT4NEDD4RNF4HUWE1UBR1UBR2
Genes (10): CNOT4, HUWE1, LTN1, MARCHF6, NEDD4, RNF4, SYVN1, UBR1, UBR2, ZNF598
